Paper: PMC4392212
Gene lists read by software from the paper's tables and supplementary files (Rummagene). Names were converted to human gene symbols, whatever the organism studied; row order is not kept.

Column: gutjnl-2013-306620-s9.pdf-0-Unnamed_0
Caption: Web table S4
Genes (37): TP53, APC, TRIO, GPR161, CEACAM5, FAT4, MTMR8, SMC4, HERC2, SYNE1, RIGI, FBXW7, AIM2, PRICKLE1, DPP10, USH2A, NLRP13, HMCN1, DNAH9, MUC16, ERLIN1, BICC1, RSPO2, CDH9, MAGEC1, LRRC7, AASDH, DOCK2, ACADL, PRPF8, PDE10A, NF1, ASB3, GOLGA2, CSMD2, KRAS, ASTN1

Column: gutjnl-2013-306620-s9.pdf-1-CCR3
Caption: Web table S4
Genes (41): LRRTM1, IGSF10, ANAPC4, VCAN, OR2L8, LRRC27, ASS1, CPO, HMGN5, GLIPR1L1, PCSK2, CASS4, ATP2B2, IRAK1, COMMD3, OR2L2, INVS, CFAP58, GAREM1, IFNA16, LAPTM5, ALMS1, SPR, FGF13, PSG9, ANKRD26, GRIN3A, LRP2, LMNTD2, ZNF133, CPAMD8, DLG5, LIFR, FKBP7, TMPRSS13, SMG6, SGCZ, DNAH10, SEMA4G, H4C2, WDR7

Column: gutjnl-2013-306620-s9.pdf-2-SLITRK4
Caption: Web table S4
Genes (41): HCN1, OR5D14, WDR49, OR2W3, GPR158, DSTYK, CAPRIN1, STARD5, L3MBTL4, ITGA1, DIAPH3, TMEM132D, HSD17B10, CYP2C9, XPO1, ADGRG4, ABLIM3, GTF3C1, DENND4C, SPG11, NYAP1, PARP12, EIF5A2, RWDD2B, ZNF670, LILRB2, MMP10, OR5D16, MST1, STARD8, GPR39, FDXACB1, SLC45A2, NMS, MX1, APOB, GTF3C5, DTL, AKAP9, SLITRK5, FAM120C

Column: gutjnl-2013-306620-s9.pdf-3-LSR
Caption: Web table S4
Genes (41): KRT17, WDFY3, GPAM, JAGN1, KLHL26, KIF6, TTN, MAGOHB, CABP5, KCNQ5, CUX2, AKAP8, GRM7, KCNH5, ALPK3, KCNH8, CCDC7, UTP20, CBL, SLC35B3, ZEB2, ZNF823, VSX2, GTF2IRD1, GOSR1, KCNH7, ZNF292, RLIG1, SYT4, GRM4, FBXO31, GOSR2, MYBBP1A, VWF, SH3D19, SDK1, CDC73, FSIP2, GRM1, GPM6A, KCNH3

Column: gutjnl-2013-306620-s9.pdf-4-SMAD4
Caption: Web table S4
Genes (41): CLCA4, CDH12, SLC2A14, NTN4, LEPR, RBM12, OR9I1, F8, CTH, MAGI2, CAMK4, SUCLA2, LAMA2, TRIM59, SLC25A40, APBA2, S100A4, ZNF83, SPTA1, MBNL1, NEXMIF, SMC5, SCLT1, TMEM52B, ZFYVE26, ALG12, PPEF2, NCOA4, TAS2R5, TM9SF2, C2orf15, TMEM63A, CLCA1, RET, PLP1, GPR155, SLC35F6, GRID1, OR6K2, SS18, KLHL28

Column: gutjnl-2013-306620-s9.pdf-5-CCDC113
Caption: Web table S4
Genes (41): KIF4A, GYG1, BPIFB1, MYOC, HECW1, ATP11B, ABCA1, ZNF493, CTNNB1, PGLYRP4, PLEKHS1, OR8A1, VWCE, HNF1B, CDK5RAP2, SSTR4, OIP5, PTPRZ1, ERC1, PCDH15, ITIH6, JAG1, PSMC6, POTEB, SSTR1, SULF1, ABCA4, HSD17B4, TUBGCP5, CERKL, IMPG2, MTTP, PSMC2, ATP1A4, CD44, RGS22, ITGB4, KLF3, PDE1C, ZNF14, LRRIQ1

Column: gutjnl-2013-306620-s9.pdf-6-SLC24A2
Caption: Web table S4
Genes (41): MAP3K15, E2F8, ACSM1, CATSPER1, ADNP2, HPS5, NBN, CPQ, DMXL2, CFH, SLC1A6, SLC1A2, BNC2, ARAF, HGF, GLRA2, TNRC6A, WDR72, UPRT, ARAP3, RAD18, OLFM2, IL33, MROH7, CLSTN2, ATP8B3, SYBU, SYTL2, ARHGEF7, ITLN1, LILRA1, HYCC1, ASB2, TNRC6B, MCF2, ARMCX1, HYLS1, ADAMTS2, ZNF543, RAB25, SCGB2B2

Column: gutjnl-2013-306620-s9.pdf-7-ZNF331
Caption: Web table S4
Genes (41): XYLT1, LSAMP, SYT9, CABIN1, APOL1, MTMR9, CDH8, RELN, REV3L, UTP14A, LHCGR, OR4C13, LRRC4C, NRXN3, PLBD1, FOXP1, MICU2, SPATA32, KIFC3, ARID1A, MCHR2, WNT7A, NOS3, ALG3, CNTN4, NCKIPSD, MRPL37, KIRREL2, ADAM7, FOXP2, TMEM40, SMIM15, OR51I1, MTCL1, CDH7, TRPC4, ZNF280B, NAALAD2, GATAD1, CNTN3, STK17A

Column: gutjnl-2013-306620-s9.pdf-8-DDX50
Caption: Web table S4
Genes (41): ADGRV1, TNS3, FBXL20, RAG2, PTPRG, TCF4, CYLC1, SMYD2, GCA, PHEX, EFCC1, COX18, ANGPT4, TMEM217, FAM135A, AMPD3, EGFLAM, TNS1, PRKG2, AMPD1, RASGEF1A, ATM, NPFFR2, DNAH5, DOP1B, BTK, BCKDK, TIMELESS, SHE, HDAC3, MATCAP1, SDSL, EXO1, RAD54L2, ZFHX4, FABP4, LARS1, SEMA4D, CD72, GALNT2, ZNF180

Column: gutjnl-2013-306620-s9.pdf-9-KIF17
Caption: Web table S4
Genes (41): COG6, TGFB2, ACVR2A, TAOK3, VGLL3, GAS2L3, TSEN54, FANCC, GABRG2, MTMR11, EPCAM, NLRP9, MYH3, RNF113B, ATR, HNRNPH1, PUS7, FLT1, GRIK3, KLHL14, GRIA1, MTOR, BPI, TTC27, FANCB, KCNRG, OTULINL, INS-IGF2, RPL10A, MED27, ZBTB11, GNB3, OR2K2, CYP24A1, RPS6KB2, FGD4, ANO3, HAS1, CADM3, SF3B1, QSOX2

Column: gutjnl-2013-306620-s9.pdf-10-PRKAA1
Caption: Web table S4
Genes (39): FYN, COL3A1, INTS5, LOXL4, NBAS, ATP10D, CADPS, SF3B2, EBF1, CTNNA1, ABCB4, SORBS1, PHACTR3, IL18RAP, FCGR2A, BOD1L1, ADCK1, NLRP14, CD4, MATN4, SLC5A5, INTS8, DNAJC14, SMAD3, SMARCA1, ACCS, MED14, INTS4, PRSS1, MMRN1, PACSIN3, MARF1, RP1, CARD11, OR5F1, MED13, CHST12, CTCFL, CHST15

Column: gutjnl-2013-306620-s9.pdf-11-SUSD1
Caption: Web table S4
Genes (41): SYNE2, EP300, MYL1, MYL6, TERB2, WDR47, CARMIL3, CHN1, BACH2, TM7SF3, NUDT15, PROX1, CSTF3, ZNF471, NOTCH3, POLR3B, NSUN4, PAM, USP45, DNMT1, PPIL6, MPP3, MAP3K3, CUL5, N4BP2L2, ZNF91, CACNG8, GSTA4, PCDHB1, MBNL2, CSTF1, CACNA1E, PPP1R3A, CCNT1, RAB3IP, TRPM1, SOX30, TRIM63, ZNF790, CCDC172, MMP2

Column: gutjnl-2013-306620-s9.pdf-12-SETDB1
Caption: Web table S4
Genes (40): FAM13C, MAPRE2, KIF5A, FPR3, RBM43, PRMT8, DMD, MTPAP, TRPS1, ADCY2, RNF213, CUL2, PCDHB8, POSTN, PKD2, CDYL2, CRTC3, ERBB3, NTSR1, ERBB4, FPR1, IDH1, FNDC3B, ERAL1, PCDHB3, MYLK, ADAD1, GRIA4, ADCY6, CFAP299, SEPTIN6, UTRN, CDH26, SLTM, ZNF200, RNF182, KIAA0319L, CASZ1, XRCC5, HUWE1

Column: gutjnl-2013-306620-s9.pdf-13-LIMCH1
Caption: Web table S4
Genes (41): TRPM6, KMO, OR51F1, HERC3, PWP2, PHF2, LCLAT1, ABCA12, TOP3B, PTPN5, SCNN1G, GIMAP4, PCDHB5, MYOM2, UNC5D, PALB2, C19orf47, PCDHGA7, SI, OTOA, ESR2, TIAM1, PMP2, MRPL9, RPUSD2, TRPM5, TRRAP, ABCA13, JMJD1C, CARD6, ST8SIA1, DDX60, EHBP1, FCN1, GBP2, PTCD2, OR6N1, RTF2, SPANXN2, MELK, PPM1L

Column: gutjnl-2013-306620-s9.pdf-14-C6orf57
Caption: Web table S4
Genes (41): KIAA1217, EFNA4, ADAMTS18, AJAP1, ADAM29, SPRR3, ZIM3, TUSC3, KCNA3, ADGRG2, KCNJ1, RIMBP2, PDYN, CAPN6, FHL2, CCDC30, APPL1, MYO16, SLC6A13, ACACB, BPIFA2, CDH10, UPF1, VASH1, SCPEP1, EPS15, IL19, GTF2A1L, KRT1, INSC, SEC23A, CFAP95, AGO3, FLG2, ZNF385B, SLFN11, PLXNA4, SELENOP, CPXM1, CASK, STAT4

Column: gutjnl-2013-306620-s9.pdf-15-CYFIP1
Caption: Web table S4
Genes (40): RNF38, OR51T1, RENBP, CDR2, ZNF804A, DCLRE1B, HS1BP3, CASQ1, NIPBL, LDAF1, BMPR1A, ANKFN1, KCNS2, NXN, FAM171B, ATP1B3, PIGA, TRMT2B, IL21R, PEX13, TCN1, BEND2, NEFH, AP3B1, MAP2K7, TMEM198, SPOCD1, RMI1, MCM9, CASP8, PCDHA2, SPAG6, SNX24, SEPTIN4, ZNF804B, VEPH1, SPTBN1, BCL9, CYP2A7, MDH2

Column: gutjnl-2013-306620-s9.pdf-16-RSPH6A
Caption: Web table S4
Genes (41): PFKM, SOCS5, SLC41A3, ARFGEF3, KLHL4, PPP1R36, DISP1, ACTC1, PCDHGB1, CCER1, NALF1, COG5, TIMP2, VPS13D, GPR22, CX3CR1, MBTPS1, PCCA, SLC4A5, MYO1G, DOK3, WDR59, SERPINB6, ACSL6, TTYH2, ACSL5, EIF4G1, ABCC3, MS4A2, SANBR, CXorf58, AOC3, PLAUR, RNASE9, ZNF667, KCTD14, MS4A1, SERPINB7, SPINT1, SERPINB4, H1-5

Column: gutjnl-2013-306620-s9.pdf-17-NFS1
Caption: Web table S4
Genes (41): PREX2, CHD3, DCLK2, CCDC60, HTR2C, CHD6, TRIM51, ZBED8L, UNC79, IGF2R, GUCY1A1, FLG, XRN1, SOHLH1, FMN1, PRPS1L1, DARS2, NOX5, PIK3R3, ANKRD55, L3MBTL3, THBS2, PTN, DPPA4, KAT6A, SLC19A2, GLS, PSG7, XRN2, HP, CHD4, NKAPL, SLAIN1, ZNF844, TRIM38, TLR2, ALDH1L1, ZNF560, TSC2, GUCY1A2, MED12L

Column: gutjnl-2013-306620-s9.pdf-18-PSME4
Caption: Web table S4
Genes (41): PCDH9, DCHS2, C1QL4, RBM23, RBM20, CCDC13, PAK1, NHSL2, SHROOM3, BPIFB2, TFEC, NLE1, ACTR5, MAPK3, MARK3, VPS72, G6PC1, TOMM70, ALDH18A1, NELL2, TRIM42, ANKRD27, RAP2C, EPHA5, UGT2B10, SORCS1, BTN3A1, OR7C2, MRPL15, POLR2C, RBL2, HENMT1, FERMT2, FZD8, TAF1, NEB, DUSP6, SDCBP, TROAP, NPHS2, VSTM4

Column: gutjnl-2013-306620-s9.pdf-19-BAI3
Caption: Web table S4
Genes (41): SLC12A5, OR52M1, ZNF419, TF, CMPK2, UBOX5, SOS1, IL12B, HNRNPUL2, RIN1, GRHL1, METTL1, SLC38A11, MIS18BP1, HEY1, OR8B8, TASOR2, THNSL1, SYNGR4, AUTS2, XKR4, GRIN2B, SOS2, PRPF18, KCNB2, DGKI, AOPEP, FSHR, LTN1, ELOA2, MED4, RGS12, CNTNAP1, TENM1, SEC31B, BTN2A2, MAGEB18, CD53, FHOD3, KALRN, KCTD1

Column: gutjnl-2013-306620-s9.pdf-20-TG
Caption: Web table S4
Genes (20): TRAF7, RIC1, CIMIP1, PTPRM, AMTN, VPS13A, RASA2, ORC6, DPY19L3, PTPRC, PTPRH, PLEKHG1, PTGIS, ACAP1, PREX1, DGKG, ODAD2, HSD11B1, MMP9, PTPRD

Column: gutjnl-2013-306620-s4.pdf-0-Gene
Caption: Web table S11
Genes (11): APC, MTOR, TP53, ACTC1, ATP1A2, FBXW7, KRAS, PIK3R3, SMAD3, ACSL6, SMAD4

Column: gutjnl-2013-306620-s6.pdf-0-gene1
Caption: Web table S13
Genes (14): NBAS, LAMA2, RELN, SMAD4, KMT2C, AKAP9, USH2A, TP53, KRAS, HMCN1, HERC2, DOCK2, CDH9, APC

Column: gutjnl-2013-306620-s6.pdf-0-gene2
Caption: Web table S13
Genes (19): COL1A2, TP53, KRAS, LRP2, FAT4, CDH10, SYNE1, AKAP9, VCAN, DMD, ATM, HMCN1, PDE10A, DOCK2, KMT2C, TMEM132D, LAMA2, PCDH15, NBAS

Column: gutjnl-2013-306620-s12.pdf-0-Unnamed_0
Caption: Web table S7
Genes (37): FAT2, USH2A, HERC2, ATM, PCDH15, CDH10, DMD, EP400, MUC17, AKAP9, APC, HMCN1, GRM1, RELN, COL5A1, PCDH9, LAMA1, F8, NBAS, COL3A1, FAT4, CDH9, TP53, KRAS, COL6A3, FLG, LAMA2, SMAD4, SYNE1, VCAN, COL1A2, TMEM132D, RYR1, LRP2, DOCK2, KMT2C, PDE10A

Column: gutjnl-2013-306620-s12.pdf-1-SPTA1
Caption: Web table S7
Genes (41): EP300, KAT6A, ATR, ITGAE, MTOR, PTPRM, ERBB4, CDH8, MYH1, CTNNB1, PCDHA11, CDH26, VWF, ATP1A2, TAF1, LRRC7, RNF213, PCDHA7, CLSTN2, FLNB, TNC, PCDHA2, SLC12A5, THBS2, IGSF10, MYH4, PPP1R3A, CDH7, NF1, DCHS2, DCC, GUCY1A2, PCDHAC1, GUCY1A1, SOS2, ATP2B2, GNAZ, BRCA1, ODAD2, ITGB4, DPP10

Column: gutjnl-2013-306620-s12.pdf-2-PCDHB13
Caption: Web table S7
Genes (41): ADCY6, FYN, DVL3, TAF1L, HTR2C, SMAD3, COL18A1, PCDHA4, EPS15, ARAF, RPS6KA5, SCNN1G, PCDHB1, ST8SIA1, HGF, PSG9, ARHGAP5, ACACB, ELMO1, PCDHB7, PCDHB3, MAP2K1, ADCY9, AKR1C4, ATP2B3, CTBP2, FANCC, PCMTD1, PARP4, ANKFN1, ACSL6, ADCY2, ATP1A4, ACTC1, CTNNA1, MAP2K7, MYLK, COL17A1, CPQ, TRRAP, MAP3K15

Column: gutjnl-2013-306620-s12.pdf-3-BACH2
Caption: Web table S7
Genes (41): SHC3, PCDHA8, NLRP13, PCDHB6, RPS6KB2, PCDHB5, PSG3, PCDHB14, PRPF8, PAK1, PAXIP1, DCT, PCDHB2, PCDHA6, MTMR8, SH3KBP1, CREBBP, FGF13, PIK3R3, RSPO2, CASP8, KIR2DS4, PHKA2, NTN4, PSG1, CDC27, CPXM1, PCDHB15, GLB1L2, NCOA4, MYH2, INS-IGF2, PCDHA12, OR2M5, PLAU, PDGFRA, NCOA6, NOX5, CD44, CBL, PCDHA9

Column: gutjnl-2013-306620-s12.pdf-4-SORBS1
Caption: Web table S7
Genes (41): FZD7, KRT3, WDR59, PLEKHS1, TRAF1, GDPD3, G6PC1, KIR3DL3, CDH11, ANAPC4, KPNB1, IFNA10, OR2M7, FZD8, OR8B12, IFNA5, BTK, MED15, MMP2, LIPT1, AKR1C3, EPS15L1, MYH13, KIR2DL1, SOS1, KIR3DL1, ATP1A3, HSD11B1, LRRC27, MAP2K2, PCDHA1, MYH3, MYH8, FGR, OR2M3, MAPK4, OR2M2, GFI1B, PCDHA10, CSTL1, FZD1

Column: gutjnl-2013-306620-s12.pdf-5-PCDHA3
Caption: Web table S7
Genes (27): PKD1L1, RAD1, PRKG2, PLK3, PPP3CB, SPESP1, USPL1, TMEM132C, PSG2, SLC12A7, PSG11, PFKM, TGFB2, PCDHB10, PCDHB8, PRKAA1, RYR3, PCDHB12, PCDHB16, PCDHB4, PSG6, SLC12A4, PSG8, TALDO1, TSNARE1, PRKG1, PTPRU

Column: gutjnl-2013-306620-s8.pdf-0-Gene
Caption: Web table S3
Genes (35): RPL10A, PGLYRP4, SOCS5, IGSF10, PTN, XRN1, SPR, KMO, FBXW7, SELENOP, PSMC6, ZNF560, TNS3, AIM2, ARID1A, CCR3, EIF5A2, CHST12, CEACAM5, SLC45A2, SPANXN2, EFCC1, LTN1, RASA2, RBM43, KCNH7, COMMD3, MMP10, OR7C2, CTH, AASDH, ZNF83, APC, ZNF790, TRMT2B

Column: gutjnl-2013-306620-s13.pdf-8-LAMA2
Caption: Web table S8
Genes (14): MUC17, AKAP9, ELMO1, KAT6A, LAMA2, TNC, SYNE1, FZD8, RELN, THBS2, PAXIP1, FLNC, PDE10A, AKR1C4

Column: gutjnl-2013-306620-s13.pdf-15-ANKFN1
Caption: Web table S8
Genes (10): LRRC27, ATM, SYNE1, APC, ACACB, TP53, USH2A, COL6A3, CDH8, ODAD2

Column: gutjnl-2013-306620-s13.pdf-39-APC
Caption: Web table S8
Genes (16): LRP2, OR1L1, BACH2, FANCC, ATM, PCDHA2, SYNE1, PCDHA10, COL5A1, LAMA1, COL6A3, PCDHB2, TMEM132D, APC, COL1A2, DCC
